Paper: PMC9125150
Gene lists read by software from the paper's tables and supplementary files (Rummagene). Names were converted to human gene symbols, whatever the organism studied; row order is not kept.

Column: fnagi-14-884367.nxml--Up-regulated_genes
Caption: to the level of DNA methylation. Information about these Hub genes is listed in **Table 4**  The information of top 10 hub genesRPS27ARPS3RPL5RPS18RPS29RPLP0RPSARPS15ARPS6RPS23
Genes (10): COX7C, LDHB, MBOAT7, MKNK2, PPIF, RPL11, RPL36AL, RPS26, SELL, SHISA4

Column: fnagi-14-884367.nxml--Name
Caption: to the level of DNA methylation. Information about these Hub genes is listed in **Table 4**  The information of top 10 hub genesRPS27ARPS3RPL5RPS18RPS29RPLP0RPSARPS15ARPS6RPS23
Genes (10): RPL5, RPLP0, RPS15A, RPS18, RPS23, RPS27A, RPS29, RPS3, RPS6, RPSA
